Paper: PMC11787458
Source: Rummagene, which extracts columns of genes from supplementary tables. Genes are given as human symbols even where the study used another organism, and not in the table's order.

Column: BLOODA_ADV-2024-014672-mmc1.pdf-0-Gene
Genes (30): ASXL2 ETNK1 CUX1 CBL KRAS ASXL1 KDM6A BRAF CSF3R NPM1 GATA2 IDH2 NRAS DDX41 HRAS CEBPA MYC KIT FLT3 NFE2 NF1 BCOR GNB1 EZH2 DNMT3A JAK2 BCORL1 GNAS ETV6 IDH1

Column: BLOODA_ADV-2024-014672-mmc1.pdf-1-PHF6
Genes (17): PPM1D TP53 TET2 PTPN11 U2AF1 WT1 SMC1A STAG2 RIT1 ZRSR2 SF3B1 RUNX1 PRPF8 SMC3 UBTF RAD21 SRSF2
